Paper: PMC8261504 (part 118 of 183)
Source: Rummagene, which extracts columns of genes from supplementary tables. Genes are given as human symbols even where the study used another organism, and not in the table's order.

Column: ADVS-8-2101458-s006.xlsx-S_Table_8_1_TCGA-Unnamed_101
Caption: Supporting Table 8.1  Click here for additional data file
Genes (1116): AARS1, AASDHPPT, ABCB5, ABCC9, ABCG4, ABCG5, ABHD3, ABHD8, ABI1, ABI3BP, ABL2, ABLIM1, ABTB2, ABTB3, ACAA2, ACADM, ACP5, ACSL1, ACTB, ACTR3, ACVR1B, ADAM10, ADAM19, ADAMTS20, ADAMTS3, ADCY7, ADCYAP1, ADGRG1, ADORA1, ADSL, AGL, AGRN, AGTPBP1, AHCYL1, AHCYL2, AHDC1, AHR, AK3, AK4, AKR7A3, AKT1, AKTIP, ALDH1L2, ALDH6A1, ALDH7A1, AMY1A, ANAPC1, ANAPC4, ANG, ANKRD50, ANXA4, ANXA8L1, AP1M2, AP3B1, APC, APOA2, APOBEC3A, APOC1, AQP1, ARAP1, AREG, ARF5, ARHGAP10, ARHGAP22, ARHGAP35, ARHGDIA, ARHGEF18, ARHGEF2, ARHGEF40, ARL14, ARL15, ARMCX2, ARPC4, ARRB1, ASF1B, ASS1, ATAD1, ATF3, ATF4, ATF5, ATG4A, ATP11B, ATP13A2, ATP2B4, ATP5F1B, ATP5MF, ATP5PF, ATP6V0A1, ATP6V0E1, ATP6V1C1, ATP7B, ATXN10, BAD, BAG3, BAK1, BARX2, BASP1, BBX, BCL2, BDH2, BHLHE40, BHLHE41, BIRC2, BIRC5, BLMH, BLVRB, BMP1, BMP7, BRAF, BRCA1, BRD7, BRF2, BRIX1, BTBD2, BTG1, BTG2, BTRC, C11orf87, C1QA, C1QBP, C1orf116, C22orf23, C2CD5, C5, C6orf62, CA12, CABP7, CACNB2, CALB1, CALM3, CAMK2D, CANX, CAP2, CASP8, CAST, CASZ1, CAT, CAV2, CBX7, CCDC170, CCDC28B, CCK, CCN1, CCN4, CCNA2, CCND1, CCND2, CCNF, CCNL1, CD14, CD164, CD19, CD24, CD27, CD44, CD5, CD55, CD6, CD82, CD9, CD99, CDC14B, CDC26, CDC37, CDC42, CDC42EP3, CDCA5, CDCA7, CDH11, CDH16, CDK1, CDK5, CDK8, CDKN2D, CDKN3, CDR2, CDS1, CDY2A, CDYL, CEMIP2, CENPA, CENPF, CENPM, CENPN, CEP55, CEP70, CFHR4, CFLAR, CHCHD2, CHPT1, CHST15, CKAP5, CLASP2, CLCA4, CLCN7, CLDN15, CLEC9A, CLU, CMTM3, CNOT1, CNOT7, CNR1, COA8, COIL, COL11A1, COL11A2, COL2A1, COLEC12, COPA, COPS2, COQ7, CORO1A, CORO1B, COTL1, COX17, COX5B, COX7C, COXFA4L3, CP, CPM, CRABP2, CRIP1, CRYAB, CRYZL1, CSDC2, CSF3R, CSTB, CSTF3, CTNNAL1, CTNND2, CTNS, CTSL, CTSS, CTSZ, CXCL10, CXCL13, CXCL2, CXCL5, CXCL6, CXCL9, CXCR3, CXCR4, CXXC5, CYBA, CYCS, CYFIP1, CYP1B1, CYP27B1, CYTH1, DCK, DCTN4, DCUN1D4, DDA1, DDX6, DHX33, DHX38, DIPK2A, DLAT, DMAC2L, DMPK, DMRT3, DNAH12, DNAJA1, DNAJB9, DNAJC24, DNAJC27, DNAL1, DNAL4, DOCK10, DPP4, DPY19L1, DRC1, DSC2, DTX3L, DUSP2, DVL3, E2F5, E2F7, ECI1, ECT2, EDEM2, EDEM3, EDN2, EEF1D, EEF2K, EFHD2, EFNB1, EFNB3, EIF3H, EIF4B, ELANE, ELAVL2, ELF1, ELK3, ELOB, ELP1, EMD, EMILIN1, EMP3, ENTPD7, EPAS1, EPCAM, EPHA4, EPM2AIP1, EPS8, ERCC1, ERGIC1, ERGIC3, ESAM, ETS1, EVI2A, EXO5, F2RL2, F2RL3, F8A1, F9, FADD, FAM111A, FAM169A, FAM50A, FAM89B, FANCG, FANCL, FAS, FBF1, FBP1, FBXO17, FBXO47, FBXO5, FBXW11, FCGR2A, FCGRT, FCHO1, FDPS, FGFR1, FGFR3, FGFR4, FHL1, FKBP5, FLNA, FLNC, FLRT3, FLT1, FLVCR1, FMOD, FOS, FOSB, FOXK2, FOXP1, FPR1, FRS3, FST, FUT7, FZD5, GAB2, GABRQ, GAD1, GADD45B, GALR1, GAS2L3, GAS7, GASK1B, GATA2, GBA3, GBP7, GCHFR, GCLM, GCNT2, GEMIN2, GEMIN4, GFUS, GHR, GHRHR, GID4, GINM1, GINS1, GJA1, GJA5, GJB5, GJC1, GJC2, GLP2R, GLRX, GM2A, GMPS, GNAI1, GNAI3, GNAS, GNE, GNPTAB, GP2, GPBP1L1, GPI, GPNMB, GPR12, GPR157, GPR183, GPR22, GPR39, GPR4, GPX1, GRB7, GRIK3, GRN, GRP, GSK3B, GSN, GTF2H1, GTF2H5, GTF3A, GTPBP4, GUCY1B1, GYPC, GZMA, GZMK, H1-10, H1-2, H2AC6, H2AZ1, H2AZ2, H2BC11, H2BC14, H2BC17, H4C7, HAS2, HBS1L, HCFC1, HCFC1R1, HCRT, HDAC11, HEBP2, HEG1, HELZ, HEPACAM, HES2, HEYL, HFE, HIPK2, HLA-DMA, HMGB3, HMGCL, HMGXB4, HNRNPM, HNRNPR, HOOK1, HOPX, HP, HPRT1, HRAS, HRK, HSD17B2, HSP90AB1, HSPA12A, HSPB7, IARS2, ICAM3, ID4, IDE, IER3, IFFO2, IFI16, IFI27L2, IFI30, IFI44L, IFNA10, IFNA14, IFNLR1, IFRD2, IFT20, IGFBP3, IKBKG, IL11, IL13RA2, IL1B, IL1RAP, IL33, IL6, IMMP2L, INHBA, INHBB, INPP5F, INTS3, IRS4, ISCA1, ISG20, ITGA2, ITGA2B, ITGA4, ITGB1, ITGB5, ITK, ITLN2, ITPR3, ITPRID2, JPT1, KANK1, KATNAL1, KCNAB1, KCNH1, KCNJ12, KCNJ5, KDM5A, KEL, KIAA0040, KIF2A, KIF3C, KIF5A, KIF5C, KIFAP3, KIFC1, KLC4, KLF13, KLF4, KLF7, KLRC2, KNOP1, KRT18, KRTCAP2, KYNU, LAMA2, LAMA4, LAMB1, LAMC1, LAT2, LCP2, LGALS1, LGR6, LHPP, LHX8, LIF, LILRA2, LILRB3, LIMK1, LIMK2, LIMS3, LMF1, LNPEP, LOXL2, LOXL3, LPP, LRBA, LRRC8A, LSS, LST1, LTBP4, LUM, LY6E, LZIC, MACF1, MAD2L1, MAFF, MAFG, MAL2, MAN2B2, MANBA, MAP2, MAP2K1, MAP2K2, MAP2K6, MAP3K14, MAP4K4, MAPK11, MAPK3, MAPK7, MAPK8IP1, MAPKAP1, MAPKAPK3, MARVELD2, MAT2A, MATK, MATN2, MBD2, MCF2L, MCL1, MCM3, MCM8, MCUB, MDFI, MED10, MEF2A, METTL25B, METTL27, MFAP5, MFGE8, MFSD1, MGAT3, MGLL, MICOS10, MID1, MIDEAS, MINDY3, MKNK2, MLST8, MMD, MMP1, MMP14, MMP17, MON2, MORC3, MPC2, MRC2, MREG, MRPL3, MRPL36, MRPS2, MSI2, MT1G, MTFR2, MTNR1A, MUC4, MX2, MXD4, MYADM, MYD88, MYH8, MYL11, MYL4, MYO10, MYOF, MYORG, NAA38, NAALAD2, NACC2, NASP, NAT1, NATD1, NCAPG, NCAPH, NCK1, NDRG1, NDUFA5, NDUFA7, NDUFAF6, NDUFAF7, NEBL, NEDD4L, NEK6, NF2, NFIL3, NIPAL1, NIPSNAP1, NOC4L, NOD2, NOP16, NOP2, NOP56, NOTCH1, NOVA2, NOXA1, NR3C1, NR4A2, NSD1, NSUN3, NSUN5, NTAN1, NUCLEOLIN, NUDCD3, NUDT14, NUP107, NUP133, NUP35, NUSAP1, OAS1, OAZ2, OCRL, ODAM, OLFML2B, OR10S1, OR4C15, OR7D4, ORAI2, ORM1, OVOL1, OXCT1, P2RX3, PABPC1, PAGE1, PAICS, PAIP2, PAK5, PALM2AKAP2, PAQR3, PAX2, PBX2, PCCA, PCDH17, PCMT1, PCNA, PCSK5, PDCD1LG2, PDE10A, PDE1B, PDGFRA, PDIA6, PDK2, PDK4, PDLIM4, PEBP1, PECAM1, PEG10, PEX11A, PEX2, PFKL, PGK2, PHGDH, PHIP, PHLDA2, PIGO, PIGW, PIK3CG, PIK3R1, PIK3R2, PIKFYVE, PIM1, PIN4, PJA2, PKD1, PKP4, PLA2G4C, PLAGL2, PLCB4, PLEKHF1, PLEKHG3, PLGLB2, PLLP, PLPP1, PLS3, PLSCR1, PLTP, PLXNA2, PMCH, PMEPA1, PNN, POFUT1, POLD4, POLE, POLR2B, POLR2D, POLR2L, POSTN, PPID, PPL, PPM1E, PPM1H, PPP1R14C, PPP1R2C, PPP2R2A, PPP2R5B, PRDX1, PRDX2, PRIM1, PRKAB2, PRKACA, PRKACB, PRKACG, PRKAR2B, PRKCA, PRKCB, PRKD3, PRLR, PRMT2, PRNP, PROCR, PRPS2, PRR5L, PRSS21, PRXL2A, PSMA6, PSMB1, PSMB9, PSMC6, PSMD7, PSME2, PTGER4, PTOV1, PTPN11, PTPN13, PTPN6, PTPRCAP, PUM2, PUS7, PVR, PXDC1, PYCR1, QNG1, QPRT, RAB2A, RAB5A, RAD51AP1, RAD51C, RAD54L, RAE1, RANBP1, RARRES1, RASSF2, RASSF4, RB1, RBL1, RBM3, RBP1, RBX1, RCBTB2, RCN1, RCN2, RCN3, RDH14, RELB, REV1, RFC3, RFC4, RGCC, RGS16, RHBDD2, RHBDL1, RHOA, RHOD, RHOV, RIDA, RIOX2, RMDN1, RNASE4, RND3, RO60, RPGRIP1, RPL10L, RPL13, RPL23A, RPL27A, RPL29, RPL3, RPL35A, RPRD2, RPS11, RPS20, RPS27A, RPS5, RPS6, RPS6KA1, RRAD, RRAGD, RRM2, RRP7A, RSRC1, RTN3, RUFY1, RUNX1, RUVBL2, RWDD2B, RYR1, S100A10, S100A12, S100A13, SACK1D, SAFB, SAFB2, SAR1B, SART3, SASH3, SBSPON, SCAP, SCAPER, SCD, SCGB2A2, SDF2L1, SDHA, SEC23B, SECTM1, SEL1L3, SELENOT, SELPLG, SEMA3D, SEMA6D, SEPHS2, SERBP1, SERPINH1, SESN1, SEZ6L2, SFPQ, SGMS1, SGO2, SH2B3, SHC1, SHISA2, SIDT2, SIGLEC5, SKP1, SKP2, SLA, SLC12A7, SLC16A7, SLC22A3, SLC25A23, SLC25A30, SLC26A2, SLC29A1, SLC29A3, SLC2A6, SLC30A2, SLC31A1, SLC35B1, SLC35B2, SLC35E2B, SLC39A14, SLC39A9, SLC43A1, SLC52A2, SLC6A8, SLC7A5, SLC9A8, SLPI, SLTM, SMAGP, SMARCA4, SMARCC1, SMC1A, SMCHD1, SMIM11, SMO, SMS, SNCA, SNRK, SNRNP25, SNRNP70, SNRPA1, SNRPE, SNRPN, SNTB2, SOCS1, SOCS6, SOD2, SORBS2, SOX11, SPAG5, SPART, SPDEF, SPON1, SPOPL, SPRED1, SPRR1A, SPTA1, SPTAN1, SPTBN1, SQLE, SRM, SRPK2, SRPRA, SRRM2, SRSF11, SRSF3, SRSF6, SSTR5, ST13, ST14, ST3GAL5, ST6GAL1, ST8SIA4, STAM2, STARD7, STEAP1, STK38L, STK4, STRBP, STX1B, STXBP5, SUGP2, SUMO1, SYNDIG1, SYNE2, SYNE4, SYNGR2, SYNJ2, TADA3, TAF11, TAF1B, TAPBP, TATDN1, TBC1D1, TBCCD1, TBK1, TBXAS1, TCEAL3, TCF12, TCF19, TCF3, TCN2, TDRD1, TEC, TEPSIN, TFAP2C, TFPI2, TGFBR3, TGIF1, THBS1, TIMM17A, TIMP1, TK1, TM2D2, TMBIM6, TMEM100, TMEM106B, TMEM126A, TMEM132A, TMEM222, TMEM259, TMEM53, TMEM63B, TMEM64, TMEM71, TMPRSS3, TMSB4X, TNF, TNFRSF17, TNKS2, TNNC1, TNNI1, TNPO2, TNS3, TP53INP1, TPP1, TRAF4, TRIB3, TRIM32, TRIM52, TRIP13, TRO, TRPC6, TRPM4, TSC22D1, TSHR, TSPAN13, TSPAN2, TSPAN33, TST, TTC39B, TTC39C, TTC8, TTC9, TUBB6, TUBGCP6, TUFT1, TUG1, TXNDC5, TXNIP, UBA52, UBAP1, UBE2C, UBE2D2, UBE2D3, UBE2I, UBE2S, UBE4A, UBL5, UBXN6, UHRF1, ULK1, UNC5B, UNG, UQCRC2, USP13, USP14, USP25, USP5, UTS2, VAMP8, VBP1, VCAN, VEGFA, VIM, VPS37B, VSTM2L, VSTM5, VWDE, WDFY2, WDFY3, WDR45, WIF1, WLS, WT1, XBP1, XPO5, YBX2, YEATS2, YWHAH, YWHAZ, YY1AP1, ZBED4, ZBTB5, ZC3H15, ZCWPW1, ZDHHC17, ZDHHC2, ZFC3H1, ZFP28, ZFX, ZMIZ1, ZNF157, ZNF215, ZNF217, ZNF281, ZNF33B, ZNF343, ZNF410, ZNF506, ZNF532, ZNF587, ZNF672, ZNF740, ZNF8, ZNF875, ZNG1A, ZNHIT2, ZRANB1, ZSCAN2, ZSCAN25, ZWINT, ZYX

Column: ADVS-8-2101458-s006.xlsx-S_Table_8_1_TCGA-Unnamed_102
Caption: Supporting Table 8.1  Click here for additional data file
Genes (1115): A4GALT, AADAC, ABCA8, ABCB5, ABCD1, ABCG2, ABCG5, ABLIM1, ACACA, ACKR3, ACP2, ACTA2, ACTB, ACTC1, ACTG1, ACTN1, ADAMTS2, ADCY3, ADGRA3, ADGRD1, ADH1A, ADO, AGK, AGO2, AHCY, AHI1, AHNAK2, AIMP1, AK1, AKAP13, AKAP8, AKR1C1, AKR1D1, AKT3, ALDH1A2, ALDH2, ALDH3B2, ALDOA, ALG13, ALG2, AMMECR1, ANAPC13, ANAPC5, ANGPTL2, ANK2, ANKRD27, ANPEP, ANXA9, AOX1, AP1S2, APH1B, APLNR, APOC1, APOC2, ARAP2, ARFGAP1, ARG1, ARHGAP25, ARHGAP28, ARK2C, ARL6IP5, ARLN, ARMC10, ARNT2, ASB3, ASH2L, ASPH, ATG12, ATL2, ATP2A1, ATP2A2, ATP2A3, ATP5F1C, ATP5MC1, ATP6V1G2, ATP8B1, AURKA, AZGP1, AZI2, B2M, B3GNT4, B3GNT6, B4GALNT4, B4GALT5, B4GALT6, BACE2, BAD, BAMBI, BATF, BBC3, BCKDHA, BCL10, BCL2L2, BCOR, BEX2, BHLHE41, BICD2, BIK, BIRC2, BIRC5, BORCS7, BRCA1, BRD8, BRINP3, BRMS1L, BSG, BST1, BST2, BTG2, BTLA, BUB1, C1QL1, C1orf216, CA12, CAB39L, CACNA2D3, CACNB3, CALM1, CAMK2B, CAMK2G, CAMSAP1, CAND1, CANT1, CAPG, CAPN3, CAV1, CBS, CBX3, CCDC39, CCDC68, CCL13, CCL20, CCL4L1, CCL7, CCNA2, CCND2, CCNE1, CCNT1, CCPG1, CD14, CD163, CD2, CD200R1, CD226, CD36, CD48, CD53, CD68, CD72, CD74, CD79B, CD9, CDC20, CDC45, CDC50B, CDC6, CDCA3, CDCP1, CDH5, CDK7, CDKN1A, CDKN2AIP, CDR2, CDR2L, CDX1, CEBPD, CENATAC, CENPA, CENPE, CENPF, CENPI, CENPN, CERS6, CFAP96, CFI, CFTR, CGN, CGNL1, CHD1, CHD2, CHD3, CHGB, CHKA, CIITA, CIMIP1, CIP2A, CKAP4, CKS1B, CKS2, CLDN15, CLDN8, CLGN, CLMN, CLMP, CLSPN, CLVS1, CMTM4, CNTLN, COA5, COASY, COL12A1, COL15A1, COL1A2, COL27A1, COL4A3, COL4A4, COL6A3, COL9A3, COPRS, COPZ2, COQ9, CORO1A, COX7A2L, CP, CPNE7, CPNE9, CPVL, CRABP1, CRELD1, CRISPLD1, CRYBG2, CSF1, CSK, CSPG5, CSPP1, CST3, CTDSPL, CTH, CTNNB1, CTNND2, CTSB, CTSC, CTSL, CTSV, CUL1, CUL4A, CWC15, CXCL1, CXCL13, CXCL3, CXCL6, CXorf38, CYCS, CYP1B1, CYP24A1, CYP2D6, DAAM2, DAPK3, DBN1, DCPH1, DCUN1D4, DDC, DDHD2, DDR1, DDT, DDX21, DEPP1, DES, DHRS13, DHRS2, DHRS9, DICER1, DKK3, DNAH17, DNAJB9, DNAJC12, DND1, DNER, DPYSL3, DRAP1, DUSP14, DUSP4, DUSP7, EAF1, EBI3, ECE2, ECHDC1, ECT2, EDC3, EDEM1, EDF1, EEF1A2, EEPD1, EFNA1, EFS, EGF, EGLN3, EIF2AK3, EIF4A1, ELOA, ELOVL4, EMG1, EMP1, EMP2, EMP3, ENC1, ENOSF1, ENPP1, EPB41, EPCAM, EPHX1, EPPK1, EPS8, ERBB3, ERGIC3, ERO1A, ETFBKMT, EVI2A, EXO1, EXOC4, EXOSC1, EXT1, EZH1, F10, F9, FAAH, FABP3, FADD, FAHD1, FAM117B, FAM169A, FAM171A1, FAM20C, FARP2, FAS, FASLG, FBN2, FBRSL1, FBXO17, FBXO28, FDFT1, FERMT1, FES, FEZF1, FGF1, FGF12, FGF18, FGF19, FGF3, FGF8, FGFR2, FGGY, FHL1, FHOD1, FLAD1, FLNA, FMOD, FMR1, FNBP4, FOSB, FOXB1, FOXD1, FRMPD4, FUT8, FYB1, FZD2, G0S2, GAA, GADD45B, GADD45G, GALNT5, GALR2, GAMT, GAREM1, GATAD2B, GBE1, GCKR, GDF10, GDI2, GEM, GEMIN4, GGT5, GGTA1, GINS1, GJA1, GJB4, GLDC, GLRX, GM2A, GMNN, GMPR, GNAI2, GNG13, GNG7, GNG8, GNPDA1, GOSR2, GPATCH4, GPC6, GPER1, GPR88, GPRC5A, GPRC5B, GPSM3, GPX5, GRB2, GRIA3, GRIK4, GRK2, GRK3, GRK6, GRPEL1, GRPR, GSK3A, GTF2I, H1-10, H2AC16, H2AC6, H2AC7, H2AX, H2BC21, H2BC5, H2BW1, H3-4, H4C15, H4C9, HABP4, HAS3, HAUS2, HAUS6, HAUS7, HBEGF, HBS1L, HCRTR1, HDAC3, HDGFL3, HDHD5, HERC5, HERPUD1, HES1, HEXB, HIBADH, HIVEP2, HK2, HLA-DMB, HLA-DRA, HLA-DRB1, HLF, HMBS, HMG20B, HMGB1, HMGN2, HMGN3, HMMR, HNRNPA2B1, HOXA11, HOXB2, HOXD8, HP, HPS4, HRH2, HS3ST1, HSP90AA1, HSPA1A, HSPA2, HSPB7, HTR2B, IBSP, ICAM1, ICAM5, IDI1, IER2, IER5L, IFI16, IFIT1, IFIT2, IFITM2, IFITM3, IFNA13, IFNA16, IFNGR1, IFT122, IGF2, IGFBP4, IL11RA, IL18R1, IL36A, IL36G, IL3RA, IL6R, IL6ST, IMPDH1, INHA, INHBA, INPP5K, INSL3, INTS12, IPO13, IRF7, IRF9, ISG15, ITCH, ITGAV, ITGB3, JAG2, JAK1, JUN, JUNB, KCND2, KCNH2, KCNH6, KCNJ6, KDELR3, KDF1, KDM7A, KIAA0513, KIF11, KIF23, KIF2C, KIF3B, KIF5A, KLF2, KLF7, KLHL25, KLHL41, KPNA2, KPNB1, KRT14, LAMC2, LARS1, LAT, LBR, LCE3D, LDHAL6A, LDLR, LDLRAD4, LEFTY1, LEMD1, LEPR, LGALS1, LGALS4, LGALSL, LGMN, LHFPL2, LHX6, LIN54, LIPG, LITAF, LMNB2, LOXL1, LRP2, LRRN4CL, LSM12, LTAP1, LTB4R, LTBP1, LTC4S, LY75, LYL1, LYPD6, MACROD1, MACROH2A1, MAGEA6, MAGEC1, MAL, MAN2A2, MAP1B, MAP2K4, MAP3K2, MAP3K8, MAP3K9, MAP4K4, MAP9, MAPK3, MAPK8IP3, MARCKSL1, MARK4, MAST4, MATN2, MATN3, MCC, MCL1, MCM3, MCM6, MCUB, MDC1, MDH2, MDK, ME1, MEF2C, MELTF, MET, METTL21A, MFAP1, MGAT2, MGST1, MGST2, MICAL2, MIEN1, MINDY3, MIX23, MKKS, MKNK1, MLN, MLST8, MMP17, MMP8, MOB1B, MPL, MPP2, MPP7, MR1, MRC2, MRPS28, MS4A1, MS4A6A, MSH3, MSH6, MSLN, MST1, MST1R, MT1A, MT2A, MT3, MTAP, MTMR2, MTRF1L, MUC1, MUC5AC, MX2, MXI1, MYBL1, MYC, MYCL, MYEOV, MYH10, MYL3, MYL6, MYOD1, NAP1L2, NCAPD3, NCAPH, NCKIPSD, NDUFA12, NDUFB9, NDUFS1, NDUFS6, NDUFV2, NECAP2, NEMP1, NF1, NFE2L3, NFKBIE, NHERF1, NIP7, NIPAL1, NKX3-1, NME3, NMU, NNT, NOP53, NOP58, NOTCH1, NPAT, NPR3, NQO1, NR3C1, NRBP2, NRG1, NRG2, NRN1, NRXN2, NSL1, NSMCE2, NT5C, NT5C1A, NT5E, NTF3, NTS, NUDT21, NUP85, NUP98, NUSAP1, NXF2, NXN, NXPH4, OLFML2A, OPLAH, OPN1MW, OPN3, OPN5, OR1A2, OR6T1, OR7G1, ORAI2, OSBP, OSBPL3, OSMR, OSR2, OTC, OTUD5, P2RX5, P4HA1, PAFAH2, PAH, PAK1, PAK1IP1, PAPOLG, PARN, PARP4, PAX7, PAX9, PC, PCCB, PCDHA13, PCDHGA8, PCK2, PCLO, PDE4D, PDE4DIP, PDGFRB, PDIA5, PDK2, PDLIM5, PDZK1, PECR, PEDS1, PET100, PEX19, PFKP, PGAM1, PGLYRP1, PHB1, PHF14, PIGX, PIK3CA, PIK3CB, PIK3R1, PIK3R2, PIM1, PINK1, PITPNA, PITX2, PJA2, PKLR, PKN2, PLA1A, PLCB4, PLCD4, PLCG1, PLCL1, PLD6, PLEKHA2, PLEKHA7, PLEKHF2, PLOD1, PLPBP, PLSCR3, PLSCR4, PML, PNMA8A, PNP, PNPO, POLA1, POLG, POLH, POLR2C, POLR2E, PPIA, PPM1E, PPP1R14B, PPP1R15A, PPP1R3B, PPP3R1, PPTC7, PRC1, PRDM12, PRELP, PRICKLE2, PRIM1, PRIM2, PRKACB, PRKACG, PRKAR1A, PRKCD, PRKCG, PROM1, PRPS1, PRRG1, PRRG2, PSD3, PSMA7, PSMB2, PSMB8, PSMB9, PSMC4, PSMD1, PSMD14, PSMD8, PTBP1, PTDSS1, PTEN, PTGER2, PTHLH, PTMA, PTPRE, PTPRF, PTPRM, PTPRN2, PTPRS, PTPRZ1, PTX3, PUM1, PUM3, PUS1, PYY, RAB11FIP1, RAB32, RABGAP1L, RAC1, RAC3, RAD51, RALGPS2, RAP1GAP, RAPGEF2, RARRES1, RARRES2, RASGEF1A, RB1, RBCK1, RBM10, RBMX, RCC2, REL, RESF1, RFC2, RFK, RGS12, RGS16, RHBG, RHOBTB3, RHOJ, RIPK1, RNASE1, RND3, RNF128, RNF187, RNF20, RNF213, RNPEPL1, ROGDI, RPAIN, RPL13A, RPL24, RPL30, RPL31, RPL37, RPL7, RPP30, RPS12, RPS18, RPS21, RPS27, RPS28, RPS3, RPS3A, RPS4X, RPS6, RPS6KA2, RPS6KA3, RPS6KA4, RTN4R, RYR3, S100A10, S100A6, S100A9, S100B, SACK1D, SANBR, SAT1, SCGB2A2, SCN1B, SCPEP1, SCUBE3, SDHC, SDHD, SEC23A, SEC63, SELENOP, SEMA4C, SEMA4D, SERPINA10, SERPINB7, SF3A1, SF3B3, SFT2D2, SFXN2, SGCA, SGK1, SGMS1, SH3BP4, SH3GLB2, SHC1, SHISA5, SHMT2, SIK3, SIKE1, SIPA1L1, SIRT3, SIVA1, SKP1, SKP2, SLBP, SLC10A1, SLC12A8, SLC14A1, SLC16A13, SLC16A3, SLC17A9, SLC19A1, SLC22A3, SLC22A6, SLC25A31, SLC25A36, SLC25A40, SLC26A11, SLC27A3, SLC2A3, SLC30A10, SLC31A2, SLC39A14, SLC39A8, SLC4A4, SLC50A1, SLC5A6, SLC60A1, SLC66A3, SLC67A1, SLC6A13, SLC6A18, SLC6A6, SLC7A8, SMAD2, SMAP1, SMG9, SMS, SNCG, SNRNP40, SNRPA, SNRPA1, SNRPF, SORT1, SOS1, SOSTDC1, SOX4, SPAG9, SPC25, SPEN, SPI1, SPOP, SPP1, SPRY4, SPTBN1, SQOR, SRPK2, SRRD, SRSF10, SRSF3, SSBP2, SSBP3, SSR1, SSR4, SSRP1, ST3GAL1, STAMBPL1, STARD13, STAT6, STC2, STING1, STK10, STK17A, STK24, STOM, STUB1, STX12, SUB1, SUPT4H1, SWAP70, SYMPK, SYNE2, SYNM, TACSTD2, TAF12, TAF1A, TAF2, TAS2R38, TBC1D1, TBC1D5, TBXA2R, TCF7, TCF7L1, TCN1, TEF, TEX36, TFAP4, TFG, TFRC, TGM1, TGOLN2, TGS1, TH, THAP3, THBS2, THG1L, TIMP4, TK2, TKT, TLCD1, TLE3, TLE5, TLR3, TMEM119, TMEM140, TMEM151A, TMEM200A, TMEM229B, TMEM231, TMEM256, TMEM33, TMEM65, TMEM82, TMF1, TMT1A, TNFAIP3, TNFRSF12A, TNFRSF4, TNFRSF9, TNIP3, TNPO1, TOM1L2, TOP1, TOP2A, TP53BP2, TP63, TRADD, TRAF6, TRIM38, TRIM62, TRIO, TRIOBP, TRIP13, TSPAN32, TSPAN6, TSPO, TTC33, TUBB2A, TUBB6, TUBG1, TYMS, TYR, TYRO3, UBA52, UBAC1, UBE2C, UBE3C, UBQLN1, UBR1, UBR7, UBTF, UCKL1, UGP2, UHRF1, UPP1, UQCC6, UQCRC1, UQCRFS1, UQCRH, URI1, USP17L2, USP37, UST, UXS1, VCAM1, VDAC1, VDR, VEGFA, VPS4A, VSIG10, WARS1, WBP1L, WDR46, WDR47, WDR76, WIPI1, WNK1, WNK2, WNT3, WNT4, WNT7A, WSB1, WWP2, XRCC4, YARS1, YBX3, YWHAB, YWHAG, YWHAQ, ZBTB17, ZBTB18, ZDHHC21, ZFP36, ZFP36L1, ZFX, ZFYVE28, ZGRF1, ZIC1, ZMYM1, ZNF446, ZNF510, ZNF814, ZSCAN18, ZSCAN9, ZWINT, ZXDA, ZYX

Column: ADVS-8-2101458-s006.xlsx-S_Table_8_1_TCGA-Unnamed_103
Caption: Supporting Table 8.1  Click here for additional data file
Genes (1092): ABCC10, ABCG5, ABI3BP, ABRACL, ABTB3, ACACA, ACHE, ACO2, ACOD1, ACOT13, ACP2, ACSL3, ACSL4, ACSL5, ACTA2, ACVR1B, ACVRL1, ADAMTS1, ADAR, ADCY3, ADGRF1, ADGRG6, ADORA2A, AFAP1L1, AHCY, AIF1, AIG1, AK5, AK7, AKAP11, AKAP17A, AKIRIN1, AKR1B1, AKR1C1, AKR1C3, AKT2, ALCAM, ALDH18A1, ALDH1A3, ALDH5A1, ALDOA, ALK, ALPL, AMIGO2, ANAPC5, ANKMY2, ANKRD1, ANKRD49, ANO4, ANP32A, ANXA1, ANXA2, ANXA9, AOC2, AOC3, AP1B1, APC, APOBEC3C, AQP3, AQP5, ARFGEF1, ARFIP1, ARFRP1, ARHGAP24, ARHGAP35, ARIH2, ARMC7, ASAP1, ASL, ASNS, ASXL2, ATF3, ATP10A, ATP10D, ATP13A3, ATP1A1, ATP1A3, ATP1B1, ATP2A1, ATP5MF, ATP5PF, ATP6V0D1, ATP6V0E1, ATP6V1A, ATP8A1, ATP9A, ATXN7L3B, AUTS2, B4GALT5, B4GALT6, BACC1, BACH2, BCKDHB, BEND3, BET1, BEX3, BHLHE40, BICD1, BIRC3, BIRC5, BLK, BLM, BMAL1, BOP1, BRCA1, BRD3, BRD3OS, BRPF1, BTG2, BTK, C12orf75, C17orf67, C1QA, C2CD2L, C3, C4orf33, C5, CA1, CA12, CA7, CACNA1B, CALM1, CALM2, CALML4, CALU, CAMKK2, CAPG, CAPNS1, CAPS, CAPSL, CARD19, CASP7, CASP9, CAST, CAV1, CAV2, CAV3, CAVIN3, CBX5, CCDC191, CCDC198, CCDC43, CCDC93, CCKBR, CCL18, CCL2, CCL23, CCL4L1, CCL5, CCNA1, CCNA2, CCNC, CCND1, CCNE2, CCNG2, CCNH, CCR5, CCT2, CCT5, CD2, CD200, CD24, CD46, CD53, CD63, CD84, CDC23, CDC25A, CDC25C, CDC6, CDH1, CDH12, CDH13, CDH17, CDK2, CDK2AP2, CDK7, CDKAL1, CDKL5, CDO1, CEP164, CEP350, CES1, CGNL1, CHPF, CKAP2, CKB, CLCN5, CLDN2, CLIC2, CLP1, CLTC, CMAS, CMBL, CNDP2, COL12A1, COL20A1, COL4A3, COL6A1, COMMD3, COPS5, COQ8A, CORO1A, COTL1, COX5B, CP, CPE, CPEB3, CPT2, CRABP1, CRACR2B, CRADD, CRAMP1, CRIM1, CRIP1, CRISP3, CRTAC1, CRY1, CRYBG2, CSF3, CSNK1A1, CSRP2, CSTA, CTNNA1, CTSB, CTSE, CTSO, CTSW, CUX1, CXCL1, CXCL14, CXCL5, CXCL9, CYB561A3, CYB5A, CYC1, CYP1B1, CYP20A1, CYP4F2, CYP7A1, DAB2, DAPK1, DBH, DBT, DCAF17, DCLRE1C, DCN, DCPH1, DDIT4, DEAF1, DECR1, DHFR, DHRS3, DHRS4, DHRS9, DHX9, DIAPH1, DKK1, DLK1, DLX6, DMWD, DMXL2, DNAJB4, DNAJC1, DNAJC19, DNAJC5, DNASE1L2, DNTTIP2, DOCK2, DPP4, DPYSL3, DR1, DRC5, DROSHA, DUSP1, DUSP11, DUSP4, DUSP6, DXO, DYNLL1, E2F6, EBI3, EBP, ECT2, EDIL3, EEF1E1, EEF2K, EFHD2, EFNA1, EFNA3, EFNB2, EGR1, EGR3, EHD1, EID2, EID3, EIF1AY, EIF2S1, EIF4EBP1, ELOA, ELOVL5, ELOVL6, ELOVL7, ENDOU, ENGASE, ENO3, ENTPD5, EP300, EPB41L4B, EPHB1, EPHX1, ERBB4, ERN1, ESAM, ESD, ESR1, ETS2, EVI2A, EXOC1, EXOSC2, EXOSC3, F11R, F13A1, F13B, FABP3, FAH, FAM171A1, FAM181A, FAM9B, FAR2, FAS, FASN, FAU, FBXO5, FCER1G, FCGBP, FCMR, FCN3, FECH, FGF10, FGF4, FGF7, FGFR2, FGL1, FGR, FHL1, FLCN, FLT4, FNBP1, FOLH1, FOXO4, FOXP1, FPR1, FRMPD1, FRY, FSTL1, FTL, GABBR1, GABRP, GADD45B, GADD45G, GALNT3, GALNT5, GALNT7, GAPDH, GAR1, GAS2L3, GAS6, GBGT1, GBP2, GCDH, GCLM, GDPD3, GDPD5, GFPT1, GHSR, GIMAP2, GLE1, GM2A, GML, GNAI1, GNAI3, GNB1, GNG2, GOLT1A, GPCPD1, GPD1L, GPR132, GPR34, GPR35, GPR87, GPRC6A, GPSM1, GRAMD2A, GRAMD4, GRB2, GREM2, GRIK5, GRM3, GRM7, GSN, GSTP1, GSX1, GTF2H1, GTF2I, GTPBP4, GUCY1A1, GULP1, H2AC18, H2AZ1, H2BC1, H2BC12L, H2BC17, H2BC21, H3C1, H4C9, HAPLN3, HBS1L, HCRTR2, HDAC10, HDAC6, HEMK1, HEXA, HIBCH, HIF1AN, HINT2, HK3, HLA-DRA, HLA-DRB1, HMG20A, HMGCS2, HMGN4, HNMT, HNRNPH1, HNRNPM, HOXA11, HPRT1, HSBP1, HSP90AA1, HSP90AB1, HSPA2, HSPA5, HSPA6, HSPD1, HSPH1, ICAM3, ID1, ID2, ID3, IDH3A, IDI1, IDS, IFI27, IFI30, IFNA1, IFNA16, IFNA17, IFNG, IFT81, IGFBP3, IGFBP5, IL11RA, IL2RA, IMPA1, INAVA, INHBA, INSR, IQGAP1, IRS1, IRS2, IRX1, IRX2, ISCU, ISG15, ISG20, ISG20L2, ISOC2, ITIH5, ITK, ITM2A, ITPR1, ITPR2, JADE1, JAM2, JUN, JUNB, KAT2B, KCNF1, KCNJ9, KCNK16, KCTD3, KDM1A, KHDC4, KIF21B, KIF22, KIF23, KIF2C, KIF9, KITLG, KLF11, KLF4, KLF6, KLHL8, KLK11, KMT2E, KPNA2, KRT16, KRT18, KRT23, KRTAP9-3, KYNU, LAMA3, LAMA4, LAMB4, LAMC3, LAMP2, LAMP3, LAPTM4A, LARP7, LATS2, LBR, LDLR, LGALS1, LGALS12, LMBRD1, LMCD1, LMNA, LMNB1, LMO4, LPGAT1, LPIN2, LPL, LPP, LRFN4, LRP4, LRP8, LRPAP1, LRR1, LRRFIP1, LSP1, LSR, LTBP4, LYPD6, MACC1, MACF1, MACIR, MAFB, MAP2K1, MAP2K7, MAP3K8, MAPK6, MAPK7, MAPKAP1, MAPKAPK2, MARCKS, MARK3, MARVELD3, MB21D2, MBP, MCM2, MCM4, MCM7, MDH1B, MDM2, ME2, MEX3A, MFAP1, MFAP3L, MFAP5, MFSD11, MGARP, MGST2, MKKS, MLX, MMP14, MMP19, MOAP1, MOCOS, MOK, MOSPD2, MPDZ, MPP2, MPPED2, MPZL2, MRPL38, MRPL9, MRPS17, MRPS7, MS4A6A, MSL1, MSR1, MT1E, MT2A, MTHFD2, MTMR1, MTNR1B, MTR, MUC1, MUC6, MXD3, MYADM, MYC, MYCN, MYD88, MYG1, MYL10, MYL12B, MYL9, MYO10, N4BP2, N4BP2L2, NAALAD2, NALF2, NAP1L1, NBPF10, NCALD, NCBP3, NCOR1, NDRG1, NDRG2, NDUFA13, NDUFA8, NDUFB2, NDUFB3, NDUFC1, NDUFS3, NDUFS7, NEDD4, NEDD8, NEFH, NFAM1, NFAT5, NFKBIZ, NGLY1, NHERF1, NHERF2, NIPBL, NISCH, NMB, NOL12, NOLC1, NONO, NOX3, NPC2, NPM1, NPPA, NPTN, NPY1R, NRF1, NRG1, NSF, NSUN4, NT5C2, NT5E, NUDT21, NUP214, NUP43, NUP85, OAZ1, OAZ2, ODC1, ODR4, OGA, OGN, OIP5, OR1M1, OR4D2, OR4D5, OR4K15, OR4N4, OR5T1, OSBPL3, OSTF1, PACRG, PAM16, PANX2, PARD6A, PARG, PARP1, PAWR, PAX9, PCCA, PCDH18, PCDHB16, PCF11, PCLAF, PCNT, PDE4DIP, PDE8A, PDGFA, PDGFRB, PDK1, PDLIM5, PDPN, PELI1, PERP, PEX1, PEX16, PEX5, PFDN1, PGAM2, PGK1, PGLS, PHB2, PHLDA2, PIAS3, PIGB, PIK3CB, PIK3CD, PIK3R1, PIR, PKIA, PLA2G1B, PLA2G3, PLAAT3, PLAU, PLAUR, PLCB3, PLCG2, PLD3, PLEKHF2, PLG, PLOD3, PLP2, PLPP2, PLPP3, PLTP, PMEPA1, PML, PMP22, PNMA1, POF1B, POLR2B, POLR2D, POLR3B, POP5, PORCN, PPFIA4, PPIL1, PPP1R14A, PPP1R16B, PPP2CA, PPP2R1A, PPP3CA, PPP4R1, PPP5C, PPTC7, PRG3, PRKACG, PRKAR1A, PRKAR1B, PRKAR2B, PRKCB, PRKCD, PRKCE, PRKD1, PRMT1, PRNP, PRPS1, PRRC2A, PRRX2, PRSS22, PRUNE2, PSMA1, PSMA3, PSMA5, PSMB1, PSMB3, PSMB6, PSMB9, PSMD2, PSMD9, PSMG1, PSRC1, PTEN, PTGDS, PTH, PTHLH, PTP4A3, PTPRJ, PTPRK, PTPRT, PWP2, QKI, RAB11FIP3, RAB18, RAB22A, RAB29, RAB3A, RAC1, RAC2, RAD21, RAD23A, RAD51, RAD51AP1, RAD51C, RALGDS, RAMP3, RAN, RANBP17, RAP1GDS1, RARRES1, RASGRF1, RASSF2, RASSF7, RB1, RBM39, RBMXL1, RBP4, RCC1, RCC2, RCL1, RELA, REM1, RESF1, RET, REXO2, RFC5, RGCC, RGS10, RHBDD1, RHCE, RHOH, RHOU, RIDA, RIPK2, RNF145, RNF24, ROBO1, ROR2, RPA1, RPL17, RPL32, RPL37, RPL37A, RPL38, RPL39, RPL6, RPS13, RPS14, RPS23, RPS6KA2, RPS6KA5, RPS7, RPS9, RRP7A, RSPO3, RSRP1, RTL5, S100A4, S100A6, SAA1, SAE1, SAMD9L, SAMM50, SAP30, SAXO6, SCHIP1, SCN1B, SCNN1A, SCO2, SDF2, SDHB, SEC13, SEMA4A, SEMA6A, SERPINA1, SERPINB1, SERPIND1, SET, SFRP1, SFRP4, SGK1, SH2D4A, SH3GL1, SHCBP1, SIK2, SIPA1L2, SIPA1L3, SKA2, SKAP2, SKIDA1, SKP2, SLAIN1, SLAMF7, SLC17A3, SLC19A1, SLC22A8, SLC25A15, SLC25A20, SLC25A4, SLC33A1, SLC35A3, SLC39A9, SLC3A2, SLC67A1, SLC6A8, SLC7A7, SLC8A1, SLC9A1, SLTM, SMARCA4, SMARCD1, SMC1A, SMPDL3A, SNRPA1, SNRPD2, SNW1, SOCS2, SOCS3, SOCS5, SORL1, SOS1, SOX17, SOX18, SOX4, SP100, SPARC, SPATA18, SPATA2L, SPATS2, SPC25, SPG11, SPI1, SPINK1, SPTLC2, SRA1, SRC, SRCAP, SREK1, SRF, SRI, SRPK1, SRSF1, SRSF3, SRSF6, SSPN, ST8SIA4, STAMBPL1, STAT5A, STC1, STK17A, STMN1, STX6, STYK1, STYXL1, SUGP1, SURF6, SYMPK, SYNE3, SYNM, TAF13, TAF6L, TAGLN, TAL1, TAL2, TALDO1, TAPBPL, TBKBP1, TBL1XR1, TCEAL1, TCEAL9, TCOF1, TES, TESC, TESK1, TEX30, TFCP2L1, TFPI2, TGFA, TGM3, THY1, TIA1, TK1, TK2, TLE2, TLN2, TLR3, TM4SF1, TM9SF3, TMEM143, TMEM14B, TMEM47, TMEM64, TMEM65, TMEM87B, TMOD3, TMSB4X, TMX1, TNC, TNFAIP2, TNFRSF11A, TNFRSF11B, TNFRSF13C, TNFRSF1A, TNIP1, TNNT2, TNS4, TOB1, TOP1, TOP2B, TOPBP1, TOR4A, TP53BP1, TPR, TRAF4, TRAPPC10, TREML1, TRH, TRIB3, TRIM37, TRIM59, TRIQK, TSC22D3, TSPAN8, TSPYL1, TTC39B, TTI1, TUBA1A, TUBB, TUBB6, TUBD1, TUSC3, TWF2, TYK2, TYMS, U2AF1, UBAP1, UBE2Q1, UBE4A, UBR3, UCHL1, UCK2, UCKL1, UCP1, UGDH, ULBP2, UQCRB, USO1, VAMP4, VAMP7, VAPB, VCAM1, VCAN, VCL, VEGFA, VNN1, VPS37C, VPS8, VSIG4, WFDC1, WFDC2, WLS, WNK2, WNT7B, WTAP, WWOX, WWTR1, XPO1, XRCC5, YAF2, YES1, YPEL4, YPEL5, YWHAQ, ZBTB48, ZBTB8A, ZC2HC1A, ZEB1, ZFPL1, ZG16B, ZIC2, ZKSCAN1, ZMYND8, ZNF112, ZNF174, ZNF207, ZNF24, ZNF263, ZNF267, ZNF317, ZNF350, ZNF365, ZNF366, ZNF367, ZNF532, ZNF548, ZNF749, ZNF808, ZRSR2, ZSCAN12, ZWINT
